Paper: PMC5798954
Source: Rummagene, which extracts columns of genes from supplementary tables. Genes are given as human symbols even where the study used another organism, and not in the table's order.

Column: krnb-15-02-1409931.nxml--Host_gene
Caption: (Fig. 2A-C). The most up- and downregulated circRNAs are listed in Table 1 and **Table 2**  Downregulated circRNAs during differentiation of EpSCsFKBP5IARSHPCAL1VWA8KRT5ZBTB20KDELR2CEP128AHNAK
Genes (9): AHNAK, CEP128, FKBP5, HPCAL1, IARS1, KDELR2, KRT5, VWA8, ZBTB20
